Paper: PMC11787362
Gene lists read by software from the paper's tables and supplementary files (Rummagene). Names were converted to human gene symbols, whatever the organism studied; row order is not kept.

Column: 41598_2024_Article_61434.nxml-Table_6-Function; 41598_2024_Article_61434.nxml-Table_7-Function
Genes (11): F2 F7 F3 F12 ATP5PF F10 F11 F9 F8 F5 MYH9
